Paper: PMC10763582
Gene lists read by software from the paper's tables and supplementary files (Rummagene). Names were converted to human gene symbols, whatever the organism studied; row order is not kept.

Column: TAJU_21_2208492.nxml--Unnamed_0
Genes (5): CDH1 CD99 CDKN2A APC GATA4
